Source: Rummagene, which extracts columns of genes from supplementary tables. Genes are given as human symbols even where the study used another organism, and not in the table's order.

Genes (40): ADM, ANGPTL4, APOD, BNIP3, C3, C7, CCL11, CENPF, CFD, COL10A1, COL11A1, COL1A1, COL1A2, COL3A1, CTHRC1, CXCL12, CXCL14, ENO1, FN1, HILPDA, IFI27, IGF1, IGFBP2, ITM2A, MGP, MMP1, MMP11, NDRG1, NUSAP1, PLAU, POSTN, PTTG1, SCG2, SLC2A1, STMN1, TMEM158, TOP2A, TUBA1B, VCAN, VEGFA
Column: IJOG-2025-6004629-s001.docx-3-Gene

Genes (56): ABI3BP, ADAM12, BMP1, CADM1, CALU, CDH2, COL11A1, COL1A1, COL1A2, COL4A1, COL4A2, COL5A1, COL5A2, COL7A1, COLGALT1, DCN, DKK1, ELN, FBLN5, FBN2, FSTL3, FUCA1, GPC1, ID2, IGFBP3, ITGA5, ITGB1, LAMA2, LAMA3, LAMC1, LAMC2, LOX, LOXL2, MCM7, MFAP5, MGP, MMP14, MSX1, NID2, NT5E, OXTR, PLAUR, PLOD1, PLOD2, PMEPA1, POSTN, PVR, SERPINE1, SERPINH1, SGCG, SLC6A8, SLIT3, SNAI2, SNTB1, SPOCK1, VEGFC
Column: IJOG-2025-6004629-s001.docx-4-Gene

Paper: PMC12701138
